Paper: PMC4102814
Source: Rummagene, which extracts columns of genes from supplementary tables. Genes are given as human symbols even where the study used another organism, and not in the table's order.

Column: oncotarget-05-3350.pdf-1-Gene_Symbol
Genes (6): CAMK4 HOXB5 MAL RGS4 VGF ZMYM2

Column: oncotarget-05-3350-s001.pdf-5-Unnamed_1
Caption: bladder cancer cell lines, gene symbol, gene name and chromosomal localization are summarized in **Supplemental Table S4**
Genes (18): CAMK4 FKBP4 GALE HOXB5 HPN KRT14 LPAR2 MAL NBR1 NDP NECTIN1 NF1 PDLIM3 PHKA2 RGS4 SGK1 VGF ZMYM2
